Paper: PMC12845741
Source: Rummagene, which extracts columns of genes from supplementary tables. Genes are given as human symbols even where the study used another organism, and not in the table's order.

Column: polymers-18-00281.nxml-Table_3-Gene_Name
Genes (5): EZH2, HNRNPK, NPM1, PRKDC, TOP2A
